Paper: PMC10320732
Source: Rummagene, which extracts columns of genes from supplementary tables. Genes are given as human symbols even where the study used another organism, and not in the table's order.

Column: Table_1.xls-MSigDB_Hallmark_2020_table_6-Genes
Caption: MDP in CD14-expressing cells from either control or CD patients ( Figure 6B ; **Supplementary Data Set 1**)  Click here for additional data file
Genes (22): CDK6 SRGN MAFF CD40 HSPA5 KCNK5 CYCS LAMB3 XBP1 ADAM17 MYC EHD1 SLC7A5 ACSL5 KLF10 KCNMB1 IL1A HSP90AB1 GYPC MAML2 TNFRSF12A PPIF

Column: Table_1.xls-MSigDB_Hallmark_2020_table_6-Unnamed_9
Caption: MDP in CD14-expressing cells from either control or CD patients ( Figure 6B ; **Supplementary Data Set 1**)  Click here for additional data file
Genes (25): HMGA1 ACVR2A SLC7A5 MYC AK4 MAFF G0S2 HSPA5 IFNGR2 PTX3 KLF10 TNFRSF12A XBP1 DUSP6 CD82 GYPC CD40 DDX21 ZBTB10 TRAF1 CCL22 HEY1 UTP20 CD83 BATF3

Column: Table_1.xls-MSigDB_Hallmark_2020_table_6-Unnamed_10
Caption: MDP in CD14-expressing cells from either control or CD patients ( Figure 6B ; **Supplementary Data Set 1**)  Click here for additional data file
Genes (19): PERP HSPA5 SLC7A5 CD83 B3GALT6 CD82 PVR DYRK3 DDX21 EBI3 RAN AK4 HMGA1 LAMB3 USP12 MYC XBP1 MAFF FKBP5

Column: Table_1.xls-MSigDB_Hallmark_2020_table_6-Unnamed_11
Caption: MDP in CD14-expressing cells from either control or CD patients ( Figure 6B ; **Supplementary Data Set 1**)  Click here for additional data file
Genes (14): UBE2J1 XBP1 G0S2 RAN NXT1 CCL22 TLR2 B3GALT6 DUSP6 AK4 E2F3 TNFRSF9 AEN P2RX4

Column: Table_1.xls-MSigDB_Hallmark_2020_table_6-Unnamed_12
Caption: MDP in CD14-expressing cells from either control or CD patients ( Figure 6B ; **Supplementary Data Set 1**)  Click here for additional data file
Genes (5): IFNGR2 NXT1 TRAF1 MYC PERP

Column: Table_1.xls-MSigDB_Hallmark_2020_table_6-Unnamed_13
Caption: MDP in CD14-expressing cells from either control or CD patients ( Figure 6B ; **Supplementary Data Set 1**)  Click here for additional data file
Genes (7): KCNN4 TNFRSF9 CCL4 EBI3 PPIF ZBTB10 MYC

Column: Table_1.xls-MSigDB_Hallmark_2020_table_6-Unnamed_14
Caption: MDP in CD14-expressing cells from either control or CD patients ( Figure 6B ; **Supplementary Data Set 1**)  Click here for additional data file
Genes (7): TNFRSF18 PVR G0S2 FKBP5 PPIF DUSP6 ICOSLG

Column: Table_4.xlsx-Feuil1-Unnamed_3
Caption: Click here for additional data file
Genes (9): STK26 GCH1 IL12B USP18 SGPP2 CCL3 CXCL11 PTX3 CCL4

Column: Table_6.xls-BioPlanet_2019_table_5_txt-Genes
Caption: Click here for additional data file
Genes (9): GCH1 CCL3 CCL4 ABCG1 IL12B SGPP2 PTX3 CXCL11 USP18

Column: Table_6.xls-BioPlanet_2019_table_5_txt-Unnamed_9
Caption: Click here for additional data file
Genes (5): ABCG1 CCL4 IL12B PTX3 CCL3

Column: Table_5.xls-Supplementary_data_set_5_txt-Genes
Caption: Click here for additional data file
Genes (5): IL12B CXCL11 PTX3 GCH1 CCL4

Column: Table_2.xls-PanglaoDB_Augmented_2021_table-Genes
Caption: Click here for additional data file
Genes (35): CD40 GPR132 BATF3 G0S2 LAMB3 TREM1 TNFRSF12A SERPINB9 CCL4 STEAP4 ACSL5 AK4 PERP DGAT2 ZDHHC9 MMP9 MYC P2RX4 GYPC P2RX7 CFP TLR2 MANF SRGN TNFRSF18 KCNMB1 NGFR SIK1 DDX21 JAG1 MRPL14 KCNN4 SLC7A5 HCAR2 MAFF

Column: Table_2.xls-PanglaoDB_Augmented_2021_table-Unnamed_9
Caption: Click here for additional data file
Genes (35): CD40 ACSL5 TNFRSF4 TNFRSF12A FKBP5 HLA-DQB1 KCNA3 PHLDA1 CCL4 CCL4L2 IL1A PERP BATF3 MMP9 ELOVL7 DGAT2 JAG1 MOB3C G0S2 MARCKSL1 PTX3 HS3ST3A1 GPR132 SERPINB9 STEAP4 TREM1 KCNN4 CFP ITGB8 TNFRSF9 FFAR2 CD83 LAMB3 TLR2 CD82

Column: Table_2.xls-PanglaoDB_Augmented_2021_table-Unnamed_10
Caption: Click here for additional data file
Genes (22): TNFRSF9 LAMB3 HMGA1 SLC7A5 PHLDA2 CCL4 KCNN4 CKAP4 PERP FFAR2 TREM1 CFP MMP9 CD40 TLR2 G0S2 CYCS CD83 HLA-DQB1 MAFF NR4A3 ITGB8

Column: Table_2.xls-PanglaoDB_Augmented_2021_table-Unnamed_11
Caption: Click here for additional data file
Genes (12): CCL4 TNFSF14 SIK1 PERP ALOX15B CCL22 TLR2 NR4A3 TREM1 TNFRSF4 CD82 FFAR2

Column: Table_2.xls-PanglaoDB_Augmented_2021_table-Unnamed_12
Caption: Click here for additional data file
Genes (7): HEY1 TREM1 CCL22 CCL4 TRAF1 MAFF TLR2

Column: Table_3.xls-PanglaoDB_Augmented_2021_table-Genes
Caption: Click here for additional data file
Genes (34): ADAMTSL4 TLR8 LEP PMP22 VAMP8 APBB1IP CD300LF CRYL1 MS4A6A CEBPD PYCARD CD180 FZD2 RIMS3 CDKN1C ASGR1 GIMAP6 ABI3 SELPLG MAF ARL3 ADRB2 HRH2 PRX HFE CACNA2D3 TTLL1 GIMAP7 HMGB2 MS4A4A FLI1 HHEX CYBRD1 RRAS

Column: Table_3.xls-PanglaoDB_Augmented_2021_table-Unnamed_9
Caption: Click here for additional data file
Genes (28): TNFSF13 CD14 GIMAP6 CEBPD FRAT2 CYBRD1 PMP22 FLI1 HHEX NHERF1 CYSLTR1 PDK3 GIMAP7 RASGRP4 SELPLG CD180 HFE ASGR1 CD300LF EVI2B MS4A6A TLR8 EPOR MAF KCTD12 SECTM1 ADRB2 CD1D

Column: Table_3.xls-PanglaoDB_Augmented_2021_table-Unnamed_10
Caption: Click here for additional data file
Genes (14): EVI2B CD180 GIMAP6 EPOR SECTM1 SLC29A1 GIMAP8 TGFBR2 HFE TLR8 KCTD12 CD14 GIMAP7 FLI1

Column: Table_3.xls-PanglaoDB_Augmented_2021_table-Unnamed_11
Caption: Click here for additional data file
Genes (10): YPEL3 MS4A4A CD300LF EVI2B CORO1A CCR2 GIMAP7 CD14 CD180 TLR8

Column: Table_3.xls-PanglaoDB_Augmented_2021_table-Unnamed_12
Caption: Click here for additional data file
Genes (12): EVI2B TLR8 CCR2 CD14 ADRB2 GIMAP8 CD300LF RASGRP4 MS4A4A GIMAP6 FLI1 GIMAP7

Column: Table_3.xls-PanglaoDB_Augmented_2021_table-Unnamed_13
Caption: Click here for additional data file
Genes (8): CORO1A RASGRP4 MS4A4A CCR2 CD300LF FLI1 CD14 GIMAP8

Column: Table_3.xls-PanglaoDB_Augmented_2021_table-Unnamed_14
Caption: Click here for additional data file
Genes (6): CD300LF CCR2 EVI2B GIMAP7 EPOR MS4A4A

Column: Table_3.xls-PanglaoDB_Augmented_2021_table-Unnamed_15
Caption: Click here for additional data file
Genes (5): GIMAP7 GIMAP8 EVI2B CCR2 CD300LF
